Paper: PMC7297729
Gene lists read by software from the paper's tables and supplementary files (Rummagene). Names were converted to human gene symbols, whatever the organism studied; row order is not kept.

Column: 41386_2020_Article_671.nxml--Controls_no
Caption: outliers (C5), since all measured endocannabinoid concentrations were far outside normal ranges (>mean + **2**)  CSF levels of AEA, 2-AG, AA, and PEA in patients with TS (P) compared with controls (C). All values except AEA (fmol/ml) are given in pmol/ml CSFC1C2C3C4C5C6C7C8C9C10C11C12C13C14C15C16C17C18C19C20
Genes (11): BBS9, C12orf57, C2, C3, C4A, C5, C6, C7, C9, PLAC8, SUPT20H
